Paper: PMC8634666
Gene lists read by software from the paper's tables and supplementary files (Rummagene). Names were converted to human gene symbols, whatever the organism studied; row order is not kept.

Column: fcell-09-748703.nxml--Name
Caption: changes in m6A levels and mRNA transcription abundance in HS samples are listed in **Table 5**  Thirty genes that exhibit a significant change in both m6A and mRNA transcript abundance (SC vs. NS)COL11A1COL8A1SFRP4SPP1LRRC15RUNX1ADAMTS4ADAMTS12CSMD2P4HA3KCNJ15ST6GAL1ACSS1KANSL3SYNE2MAP3K13SUSD1MAP4K4NTMSTARD13CYP1A1ARAL353791.1PCSK5DDX3YMYOCDPPARGC1ALTBP4PFKPTBX4
Genes (5): AR, COL11A1, COL8A1, CYP1A1, GAPDH

Column: fcell-09-748703.nxml--Gene_name
Genes (29): ACSS1, ADAMTS12, ADAMTS4, AR, COL11A1, COL8A1, CSMD2, CYP1A1, DDX3Y, KANSL3, KCNJ15, LRRC15, LTBP4, MAP3K13, MAP4K4, MYOCD, NTM, P4HA3, PCSK5, PFKP, PPARGC1A, RUNX1, SFRP4, SPP1, ST6GAL1, STARD13, SUSD1, SYNE2, TBX4
